Source: Rummagene, which extracts columns of genes from supplementary tables. Genes are given as human symbols even where the study used another organism, and not in the table's order.

Genes (8): GHRH, MANBAL, TLDC2, SAMHD1, SRC, MROH8, RPN2, RBL1
Column: pone.0006501.s038.xls-C20orf132-Gene
Caption: Figure S18 - **Table S18**  Quantitative trait analysis for the interaction between left and right hippocampi for the SNPs and related genes or chromosomal regions listed in Table 3 of the manuscript. The SNP chromosome, gene, base-pair position, rs number, consequence type and SNP alleles are presented. The p-values for the left and right hippocampi indicate the interaction between SNP and diagnosis in explaining the subjects' degree of hippocampal atrophy.(0.04 MB XLS)  Click here for additional data file

Paper: PMC2719581
